Gene lists read by software from the paper's tables and supplementary files (Rummagene). Names were converted to human gene symbols, whatever the organism studied; row order is not kept.

Genes (5): DNMT1, IL6R, NANOG, POU5F1, SOX2
Column: 13046_2019_1442_MOESM1_ESM.docx-0-Gene
Caption: Human frozen HCC tissues and sera were obtained from **1**  Additional file 1. Supplementary information

Paper: PMC6878666
